Paper: PMC3760866
Source: Rummagene, which extracts columns of genes from supplementary tables. Genes are given as human symbols even where the study used another organism, and not in the table's order.

Column: pone.0072977.s004.xlsx-PRL1_RTPCR-Unnamed_1
Caption: differentially expressed. The full list of qRT-PCR assays and results can be found in **Table S3**  Quantitative RT-PCR data. Full list of genes examined using qRT-PCR analysis of HEK293 cells that were transfected with PRL-1 or with empty vector. A value of not applicable (N/A) indicates that the gene was undetectable (Ct ≥40) in all assayed samples.(XLSX)  Click here for additional data file
Genes (183): ACTR2, ACTR3, AKT1, APC, ARHGAP35, ARHGAP5, ARHGAP6, ARHGDIA, ARHGEF1, ATF2, ATF5, BAX, BCAR1, BCL2, BCL2L11, BRAF, CAPN2, CCL5, CCND1, CCND3, CDC42, CDH1, CDKN1A, CHUK, CKB, CNTN1, COL11A1, COL12A1, COL14A1, COL15A1, COL16A1, COL1A1, COL4A2, COL5A1, COL6A1, COL6A2, COL7A1, COL8A1, CRK, CSK, CSNK2A1, CSNK2B, CTNNB1, DIAPH1, DOCK1, DUSP6, EGR1, FLT1, FN1, FYN, GRB2, GSK3B, GSTM3, GSTP1, HIF1A, HNF4A, HRAS, HSPB1, ICAM1, IGF1, IGF1R, IGFBP7, IKBKB, IKBKG, IL1A, IRS1, ISG15, ITGA1, ITGA2, ITGA3, ITGA4, ITGA5, ITGA6, ITGA7, ITGA8, ITGB1, ITGB2, ITGB3, ITGB4, ITGB5, ITGB8, KRAS, LAMA1, LAMA2, LAMA3, LAMB1, LAMB3, LAMC1, MAP2K1, MAP2K2, MAP2K3, MAP2K4, MAP2K5, MAP2K6, MAP2K7, MAP3K1, MAP3K11, MAP3K14, MAP3K2, MAP3K3, MAP3K4, MAP3K5, MAP3K7, MAP3K8, MAP4K4, MAPK1, MAPK10, MAPK14, MAPK3, MAPK7, MAPK8, MAPK9, MARK2, MMP14, MMP2, MMP9, MYLK, MYLK3, NCAM1, NCK1, NFKB1, NFKB2, NRAS, PAK1, PAK2, PAK3, PAK4, PCDH17, PDGFA, PDGFB, PDGFRA, PDGFRB, PECAM1, PIK3CA, PIK3R1, PPM1E, PPP1R12A, PPP2CA, PRKCA, PTEN, PTK2, PTK2B, PTP4A2, PTP4A3, PXN, RAC1, RAF1, RASA1, RELA, RHOA, RHOC, RIPK1, ROCK1, ROCK2, RYK, SELE, SGK1, SHC1, SHC2, SHC3, SNAI2, SOS1, SOS2, SPARC, SRC, STAT3, SYT1, SYT2, TAB1, TAB2, TAF12, TIMP2, TLN1, TRAF6, VCAM1, VCL, VEGFA, WASF1, WASF2, WASL, WNK1, WNT5A, ZEB1
